Source: Rummagene, which extracts columns of genes from supplementary tables. Genes are given as human symbols even where the study used another organism, and not in the table's order.

Genes (212): ABHD1, ACTB, ADAMTS1, ADAMTS15, ADAMTS4, ADM, ADORA3, ADRB2, AGTR1, AKTIP, AMDHD2, ANGPTL4, AQP4, ARL4A, ARRDC2, ARRDC3, ATF4, ATXN3L, AUP1, BCL2L1, BCL7B, BHLHE40, BTG1, BTG2, BTG3, C11orf58, CABLES2, CCL3L1, CCL4, CCNL1, CD14, CDC20, CEP78, CFLAR, CHCHD2, CHKA, CHMP1A, CHPF2, CHRAC1, CITED1, CLDN4, CLEC2B, COQ10B, CRY2, CSRP1, CXCL10, CXCL2, CXCL9, CXCR3, CXCR6, CYCS, CYTH2, DDX20, DDX39A, DDX52, DDX56, DEPDC7, DEPP1, DUSP2, DUSP4, EDN1, EIF1, EIF1B, ENSA, EREG, ETS2, EVA1C, F2RL1, F2RL2, FAM167B, FAM43A, FAM89A, FBXO21, FGL2, FKBP5, FUNDC2, FXYD2, FZD9, G0S2, GADD45B, GADD45G, GATA3, GBP1, GCK, GFPT2, GGT7, GLUL, GNAT1, GNL3, GPR183, GPX3, GTF2B, H3-3B, HAVCR2, HYAL2, ICOS, IDH2, IL7, IL7R, ILF2, IRAK2, IRF1, ISOC1, JUN, KLF6, KLF9, LACTB, LIPG, LLPH, LRRC14, MAGOHB, MAP3K8, MAP4K1, MCL1, MED31, MED8, MRPS7, MRTO4, MYC, NAMPT, NDUFAF3, NDUFB7, NDUFB9, NFIL3, NFKBIA, NFKBIZ, NGDN, NOB1, NOC4L, OFD1, OTUB2, OTUD7B, PCID2, PDK4, PDXK, PELO, PER1, PHF2, PHOSPHO2, PIGA, PIM1, PISD, PKIG, PLA2G7, PLAT, PSMA3, PSMA6, PSMB4, PSPC1, PTPN1, PTRH2, PVRIG, PYM1, RAB9A, RAPGEF3, RASGEF1B, RBM23, RBM24, REC8, RELB, RGS1, RGS2, RHOB, RHOU, RND1, RPL27, SARAF, SC5D, SCNM1, SDC4, SGK1, SHFL, SIT1, SLC19A2, SLC25A25, SLC2A6, SNU13, SOCS1, SOCS3, SRSF7, SSH2, STAMBPL1, STC1, STK17B, STX11, TAGAP, TENT5B, THAP7, TIMP1, TMEM134, TNFAIP3, TOB1, TRA2B, TRIB3, TRIP6, TRMT6, TTPAL, TXNIP, UBA7, UBALD1, USP2, VAMP8, VPS72, WDR74, WHAMM, YJU2B, ZFP36L2, ZNF217, ZNF274, ZNF408, ZNF653, ZPR1
Column: 12864_2021_8171_MOESM2_ESM.xlsx-Foglio2-macrophages
Caption: expression profiles was restricted to the nine most represented cell-types (mean cellular type ≥3.5%). **2**  Additional file 2: Supplementary Table 2. List of DEGs uniquely attributable to a single cell-type

Genes (28): BCORL1, BRMS1, CCL2, CHCHD4, DUSP1, F3, GCNT2, HMGA1, HSD17B7, IFRD1, ITPKC, KLF4, KRT18, KRT8, LIPH, MAFF, NOCT, NOL4L, PHLDA2, PNP, POLR1C, SERPINE1, SH3PXD2A, SLC25A33, SOX4, TET3, WDR43, ZFHX3
Column: 12864_2021_8171_MOESM2_ESM.xlsx-Foglio2-ATII

Genes (25): EFNB2, EIF4EBP2, FLT1, GLG1, GLIS2, GNAI1, HOXB4, IQSEC1, KCTD7, LHX6, MAP3K3, P2RX7, R3HDM1, S1PR5, SHANK3, TAL1, TBX2, THSD1, TNFSF10, TRIM14, TTC3, ZNF318, ZNF395, ZNF398, ZNF646
Column: 12864_2021_8171_MOESM2_ESM.xlsx-Foglio2-secretory_cells

Genes (20): ABLIM1, BCL9L, BRD3, CHODL, CTDSP2, EML4, IRS1, KDM3B, KIT, MADD, NCOA6, NCOR1, NTN4, PARVA, PIP4K2B, PTX3, SLC36A1, SMARCAD1, SMG5, ZFP64
Column: 12864_2021_8171_MOESM2_ESM.xlsx-Foglio2-cell_cycle

Genes (7): AMER1, EPM2AIP1, NR2F2, PDZD2, SOX12, ZFP14, ZNF365
Column: 12864_2021_8171_MOESM2_ESM.xlsx-Foglio2-ATI

Paper: PMC8650537
